Paper: PMC13756400
Source: Rummagene, which extracts columns of genes from supplementary tables. Genes are given as human symbols even where the study used another organism, and not in the table's order.

Column: rmdopen-12-4-s002.xlsx-Table_S1-Supplementary_Table_1_Results_of_the_gene_expression_analysis_in_monocytes
Genes (8): ADAMTS2, CST7, CYSLTR2, IL18RAP, MTUS1, NR4A1, SLC36A1, SLC38A12

Column: rmdopen-12-4-s002.xlsx-Table_S3-Supplementary_Table_3_Results_of_the_gene_expression_analysis_in_CD4_T_cells
Genes (64): ADGRE1, ADGRG5, ADRB2, AHNAK, ANXA1, APBA2, ARHGEF4, ATAD3C, CCDC50, CCL4, CCL5, CCR5, CEBPA, CHN2, CLDN5, COL5A3, CRYBG1, CX3CR1, DUSP2, EOMES, F2RL1, FAM131B, FAM161A, FLT1, FURIN, GJB6, GTF2H2, HDGFL3, HSPA1A, HYLS1, INSL3, ISM1, KLRF1, LAPTM4B, METRNL, MLF1, MYADM, MYL9, NCALD, NCAM1, NOTCH1, PLXNA4, PPP2R2B, PROCR, RGCC, RGS9, RNASE4, RPS6KL1, RSPH3, SDK1, SFMBT2, SH3RF3, SLAMF7, SLC4A4, SLCO4A1, SNTG2, SOX13, TAGAP, TBX21, TM6SF1, TNFSF9, TSPAN2, TTYH2, UTS2B

Column: rmdopen-12-4-s002.xlsx-Table_S6-Unnamed_4
Genes (6): ADRB2, ANXA1, CCR5, FLT1, PROCR, SLAMF7
